Source: Rummagene, which extracts columns of genes from supplementary tables. Genes are given as human symbols even where the study used another organism, and not in the table's order.

Genes (1061): ATP6V0B, HINT2, RANBP1, LYL1, B3GAT3, PPCS, LSM5, PPP6C, PNO1, NDUFS8, LST1, SSR2, CAPZA2, ENTR1, COX7A2L, PSMD6, RPL26L1, IFRD2, ATP5MC3, PSMA4, ATP5PD, HIGD1A, TMEM230, SF3B5, MORF4L1, COPS4, COMMD7, PSMB10, GGPS1, COX8A, EIF3K, FAAP100, MRPL34, RGS10, POLR2F, ALYREF, HCK, HMGB1, MYDGF, MRPS12, GYG1, DCTPP1, VPS37C, ERGIC3, VMA12, TMEM219, MAPKAPK3, MALSU1, C11orf68, VAPA, COX7A2, ATP5F1C, EMG1, GABARAPL2, ARFRP1, PEX2, MRPS18A, MRPS21, ARMC6, PFN1, PTRH1, CFAP20, CD58, RRAGA, TXNDC17, RALY, RFXANK, REEP5, ATP5F1A, RIC8A, UBE2Q2, PEF1, BAD, URM1, ECHS1, ILK, RTRAF, PET100, TRAPPC3, CCNH, POLD4, VPS51, PSMD10, MAEA, UBE2I, MCRIP1, HPRT1, DERL2, COX14, RAB4B, SLC35B1, IFT20, PSMA3, TMEM120A, RPF1, COX6C, APRT, CYB5B, ATG3, STX7, NDUFAB1, AP2M1, TMEM9B, ERP44, SRSF7, MTFP1, GLOD4, FUOM, SLC31A2, SKP1, RAB1B, ATP5MG, CLIC1, DCTN3, MRPL24, MRPL54, MRPL50, TPM3, AUP1, H2AZ1, CDC123, TSG101, SDF2, MTIF3, L3MBTL2, NIF3L1, SERF2, MLF2, TNIP2, RNF181, PPP1R7, FLAD1, PTRHD1, UQCRFS1, RBFA, SLIRP, CSNK2B, MRPS33, NDUFB4, MTERF3, EIF4E2, GPSM3, BAG1, RAD9A, ASL, ATP5MJ, EFHD2, MAT2B, USP39, MRPL28, KIF22, GDI1, RABAC1, SUB1, MYL12A, MCUR1, MRPS34, NAXE, MRPL20, NAGPA, NDUFS4, SMARCE1, BTBD10, SELENOF, MRPL14, CHCHD5, SSBP4, FAM174A, PTMA, FAM50A, TIMM8B, PLSCR3, SEC22C, RWDD1, ALG5, MRPS24, EIF3M, SCAND1, INTS11, MDH1, IFI30, SDF2L1, EIF2B1, ACAD9, S100A4, BCL7B, AK6, ARL6IP4, PPM1G, BRI3, HMGN3, PIGU, NT5C, SRP19, COX16, NDUFV2, TBCA, WASHC3, TMEM126B, MICOS10, DELE1, ZNF706, VDAC2, ZMAT5, SLC25A39, NSDHL, SUCLG1, TSNAX, PMM1, PFKL, DEK, RAB29, NDUFA3, BUD23, COXFA4, ADRM1, NDUFS2, SSNA1, HAUS1, CHCHD1, SIVA1, FKBP3, VPS28, DAPK3, PEPD, CC2D1B, RPUSD3, LDHA, FAM174C, OCIAD1, ANXA2, NME2, SMIM30, PSMB5, NIPSNAP2, VAMP8, THYN1, TAF10, MEA1, YIPF2, TMEM141, NAPA, PSMG3, LAMTOR4, XTBD1, MTX1, ZNHIT1, CNPY2, CYBA, SNX3, CNPPD1, NEDD8, WDR77, TPRKB, MRPL40, C14orf119, STX8, ZNF428, SNRPB2, SKIC8, ZFAND2B, PPP1R35, SNRPD2, NDUFA9, FBXW5, R3HDM4, EXOSC4, S100A6, OAZ1, C5orf15, SPTSSA, GTF2H5, GSTO1, GTF2E2, GABARAP, EIF4EBP1, HSD17B10, CLTA, ARF5, SNAPIN, ATP5IF1, PPIB, GRINA, ATOSB, NDUFB8, NICOL1, NHERF1, MYG1, SUMO1, MRPL4, COPE, CIAO2A, SARNP, SNAPC5, ATP5MC1, MRPL12, GMDS, ATP5MK, MDP1, ARPC3, COA3, PRDX3, RER1, DDHD2, PYURF, IST1, FBXO7, PAGR1, PDHB, PSMC5, PHF5A, C1GALT1C1, RBM42, MRPL27, NDUFS6, BOLA3, PUF60, PRR14, SPCS1, SEC61G, ADH5, NMRAL1, AURKAIP1, PGRMC1, CHMP5, COX6B1, SMIM12, C18orf32, DRG1, COPS6, UQCRB, SLC39A7, DUSP12, DAXX, MAD2L1BP, DNPEP, COPS9, ARHGDIA, CSK, NOP10, SMARCB1, NDUFB2, TIMM21, AKR1A1, RBBP7, UFD1, EIF5A, LSM10, FRG1, PSMA1, MRPL23, IFNGR2, COX5A, ARPC4, GNPAT, COMMD1, HMGN2, NDUFB6, SNRPG, RPP21, TFE3, TRMO, SMUG1, UQCR11, GCDH, YIF1B, DGCR6L, C11orf98, EIF4A1, PFDN6, CAPZB, TBC1D10B, CCDC92, HMGN4, TMSB4X, CHMP1A, DEGS1, CUEDC2, ARPC5, ATP5PB, IDH3B, MCRS1, COMMD8, VMA22, FPGS, PRPF31, SH3BGRL3, NDUFC1, HLA-DPB1, RTN4, IFT43, POLR2E, DBNL, HPS1, DMAC1, NAA10, EAPP, AAR2, JKAMP, TMED1, EMP3, IFT25, NDUFB10, DPM3, GMPPB, NDUFB1, PMF1, SSBP1, GMFG, SCNM1, CHTOP, ELP5, NDUFB9, TMEM165, STOML2, SDHAF2, CHCHD7, SMIM29, KGD4, NKAP, LAMTOR5, ESD, RALB, BRMS1, MICOS13, POMP, MRPL52, COPS7A, TMEM14B, UQCRC1, TIMM10, TSPAN17, TTC1, CYCS, RBX1, TMED4, TRAPPC13, SRSF3, ADPRS, NUDT22, COMMD5, HAT1, TCEAL8, TMEM184B, FLYWCH2, TMEM258, DUS1L, TUBA1A, PPP1CA, MYL12B, ROMO1, ARPC2, TMEM59, H2AJ, RAB11B, POLR1D, RCE1, ERAL1, UBL5, TMED3, RAP1A, KLHDC3, HSBP1, WDR46, FCER1G, SERTAD3, ARPC1B, RPUSD1, MAP1LC3B, DYNLRB1, SAP18, ARL2, PHF23, SNRNP25, HNRNPAB, ANAPC16, TMEM160, DRAP1, LGALS3, SRA1, LSM7, SLC66A2, SELENOT, RPA3, TCEAL1, FIS1, UXS1, CCNQ, PRKAG1, ITPA, ATRAID, POLR2I, NDUFA12, ZNF593, PMVK, SOD1, PPOX, RNPEPL1, COX6A1, MPG, CETN2, DBI, OTUB1, CLPP, CD2BP2, BUD31, COX17, GPAA1, MAP7D1, ALDH16A1, CRLS1, GNAI2, YIF1A, RTL8C, LAMTOR2, COMMD3, HTRA2, DDX47, MCTS1, NGRN, BABAM1, TSFM, PSMB2, FAM32A, UBE2A, COMMD4, LSM4, PRR13, SUMO3, PPIL1, ARFIP2, PCNP, GTF2B, IER2, NME3, NDUFC2, PSEN2, TBCD, SEC11C, SRP14, USB1, ATP6V1G1, SNRPC, NDUFS7, HS1BP3, TXN2, POLR2J, ANXA7, PRMT1, CIAO3, TFPT, PQBP1, CDK2AP2, NANS, MED8, STK11IP, MRPS26, BTF3L4, GET3, ATP5PF, ZDHHC12, EVI5L, WAS, SELENOK, HACL2, SLC25A3, WHR1, TBP, DCTN6, COTL1, CCDC12, ATP1B3, ANAPC11, COQ4, MYL6, TUBG1, MOB2, ARFGAP2, LSM12, ATP6V0E1, BOLA2B, B2M, CHCHD2, SERPINB6, RANGAP1, RRAS, CST3, KXD1, CRIP1, CBX3, ATP5PO, NIT2, AP1S1, MRPL16, BRK1, CDC42, MRPL36, DPP3, SFT2D1, ACOT9, PSMA6, SAT2, RRP9, GSTP1, BCAS2, AP1M1, MTCH1, ENSA, SMIM26, SNRPE, ZNF622, ZBTB22, RAB28, EIF5B, COMMD2, PGRMC2, DDA1, PDCD2, DDX39A, TCF25, MFF, DCTN2, ORMDL2, TCEAL4, RUVBL2, CENPX, VDAC1, RAN, NDUFA8, ATP5MF, ADAM15, PES1, GSTK1, DSN1, TMEM147, ADSL, SF3B6, GNA15, AGPAT2, GEMIN2, BACC1, POLR2L, SAP30BP, KRCC1, TCEAL3, PSMC1, PDCL3, IMP3, MPLKIP, NUDCD2, RAP1B, PARK7, PSMB7, NUBP2, NDUFA13, MAN1B1, ORAI3, SNRPB, ZCCHC17, MTX2, DCK, SMARCD2, WDR41, SRI, TRADD, PSMD7, GNG5, DYNLT3, REX1BD, PSMD4, NDUFA2, PSMD8, PREB, UBE2D3, DGUOK, APEX1, TMEM205, SUPT4H1, IDNK, UNC45A, PSMA7, RAB11A, UBE2F, TOMM22, MRPL22, COASY, SFXN3, MRPL58, MSRB2, IFI27L2, COX4I1, UQCRQ, TMSB10, RPS19BP1, FAAP20, NDUFA7, LAPTM4A, ARLN, POLE4, CYC1, ACTR1A, POP4, CCDC28A, ACAA1, TMEM256, SLC41A3, PGK1, GNB2, SAT1, NTAN1, EIF3I, NOC2L, SEM1, DIABLO, RAE1, VRK3, CCDC159, MRPS23, RBMX2, CALM1, TOMM6, NDUFS3, NPC2, CD63, PRELID1, PDCD10, TOR4A, SCOC, CZIB, CHMP2A, CFL1, CCDC124, TREX1, RAB32, UBLCP1, MRPS7, XRCC4, EMC7, MIEN1, CUTA, STMP1, UQCRH, S100A10, FBXL15, APEH, UBE2L3, RENBP, MRPL13, CLEC4A, FNTA, IMP4, PRCC, TSSC4, FKBP8, ING4, NSFL1C, MLX, PSMC6, STARD3NL, TSPAN31, CHRAC1, RNPS1, GMPPA, CYSTM1, ETFB, VPS29, MRPL43, SDHB, ERH, S100A11, CKS1B, SERPINB1, PAK1IP1, DPP7, ACTG1, NAA38, THOC6, AP2S1, MED7, RNASEH2C, HMGCL, GDI2, STUB1, METAP1, MRPL51, CYTH2, UBE2D2, UBE2J2, PSMA5, SNF8, TSR3, PTGES2, DTYMK, DNAJC15, BCL7C, SELENOS, YPEL5, DPM1, HTATIP2, TM2D1, TGDS, PIN1, LSM3, NELFB, DPY30, SNRPD1, KRTCAP2, COX7C, CAMTA1, SLC25A11, EIF6, HNMT, LLPH, EIF2A, PHB1, SDHAF1, MZT2B, SEC13, SLC35H1, RNF7, PSENEN, WDR83OS, KCMF1, CRTC2, LMNB2, JOSD2, HSPE1, HCLS1, PSMB3, LYPLAL1, UBE2V2, RPS6KB2, CCM2, UCK1, P3H1, C1QBP, NUP37, OS9, C1orf122, ATP5ME, COX5B, CIAO2B, LARP7, FAM234A, NFKBIB, PPIH, UBE2N, PDZD11, DAD1, NHP2, UXT, MIF, PSMA2, UQCR10, TUBB6, PLEKHJ1, MDH2, VDAC3, SUMO2, TMEM134, DNAJC7, PIGC, NDUFB3, REXO2, FAM114A2, TMED9, SNX6, PEX11B, ZNF511, ARRB2, NELFE, ELOB, TIPRL, PDCD5, GLRX5, AIF1, COA5, RFK, EOLA2, DYNLT1, SNRPF, UBE2S, UBB, TXNDC9, MRPL53, MLST8, DNAJC8, ZNF32, PSME1, TNFRSF1A, IDH3G, NDUFS5, NUTF2, UBAC1, TOMM5, CCNDBP1, LSM2, SELENOW, CPTP, HSPA14, SURF1, OSTC, CHMP4A, PRELID3B, EDF1, MRPL33, ARL8A, POP5, ANAPC15, TIMM17A, NDUFA5, TIMMDC1, CDC34, POLR2G, MRPL11, MVP, BECN1, SNU13, HAX1, ARL1, EIF2S2, RNF5, DUSP23, TMEM208, NDUFB7, MRPS15, LGALS1, ATP6V1F, ELOF1, YTHDF1, AIP, UFC1, SNAPC2, POP7, PSMB6, BLOC1S1, CMC2, FKBP1A, SNX17, BUB3, E2F4, DAGLB, PFDN4, PSMD3, RPL22L1, UQCC2, NPTN, ANTKMT, C15orf40, COA4, GRHPR, ANXA5, GFUS, NDUFA11, PPP4C, ARPC1A, TBCB, TMUB1, NDUFA1, MOCS2, LSM1, TUFM, CIB1, ACTB, NUDT1, GUK1, PPIA, PRADC1, HDGFL2, EMC4, GSS, CWC15, CALM2, PSMD9, LAMTOR3, TUBB4B, GLIPR2, MRPL38, FKBP2, LANCL2, TXNDC12, FASTKD4, ZCRB1, SMNDC1, TXN, RBM8A, SELENOH, ZFAND6, COPS3, C19orf53, ILF2, COX7B, DDX56, ATG101, HINT1, SHARPIN, ELOC, ISCA1, HUS1, IER3IP1, PSMD13, CLTB, MGST3, TXNL4A, OSTF1, ARL6IP5, TSN, FAM204A, WDR13, PFDN2, PSMB4, MRPL17, MANF, ARMC1, DNAJB6, NCK1, ATP5F1D, ELOVL1, COMMD9, CMC1, CCAR2, C6orf47, TSPO, CCDC107, NME1, SEC61B, PSMB1, CAPNS1, BCAP29, MAZ, ATP5F1E, FMC1, RHEB, MRPS11, LYPLA2, FUNDC2, TIMM13, TRUB2, MAX, MGAT4B, NDUFV1, ATOX1, OTUD5, GPS1, FIBP, SRP9, PSMC3, HAGH, BANF1, VPS25, RRP36, ZC3H15, IAH1, RAC1, PIH1D1, DYNLL1, PAF1, ENY2, SLC39A1, GADD45GIP1, LAMTOR1
Column: 41598_2021_87720_MOESM2_ESM.xlsx-Table_S5-Unnamed_2
Caption: to bulk-RNA sequencing. The demographic data of the study participants are summarized in Table **S1**  Supplementary Information 2

Genes (984): NUMA1, STIMATE, CD46, POGZ, FIG4, BSDC1, STING1, PYCARD, GART, CD74, SUMF1, STRADA, RBMS2, MOB3B, LRRC75A, AACS, ARHGAP32, EARS2, ITM2B, PRPS2, ZMYND8, BOD1L1, NAA20, NCOR1, POLD1, ETHE1, ACTN4, NAPEPLD, SLC27A3, TUBA1B, RBM26, FAM120B, STAC, SMURF1, PAK4, FRMD4A, C21orf91, NLRX1, ZNF624, SPRY3, RNF166, DNAJC6, CTSW, TNRC6A, GIMAP8, COG2, USP3, EID1, OGFR, SAMHD1, PSMD12, BRI3BP, MGAT3, ZNF445, CGGBP1, HELQ, SLC25A35, PPP1R12B, MAST3, TMEM39B, CD300LF, TEP1, ATN1, GDE1, NOL8, FARP2, BTD, PTK2B, IFT74, SAMM50, MMS22L, TMEM53, GPD1, CCDC126, BTN3A3, NUCKS1, RUNDC1, STAT6, POLG, SFT2D2, GRK2, NMT1, DCAF12, PHAF1, COG8, SHLD2, KNSTRN, PKN2, TUG1, TMC6, SIKE1, PGM2L1, RSF1, IDH1, DNAJA2, RBCK1, GLRX2, OLR1, COLGALT1, TTC8, C1QC, TRIM56, VCF1, ZNF502, TAOK2, MON1B, MAVS, MAP3K10, C1orf162, NUCB1, ANXA11, TRPC4AP, STX12, BRD10, DIS3L, ZNF740, TSC2, SLC67A2, GLCE, VPS13A, KHNYN, LIG1, ZNF776, AP2A1, TRIM27, PWP1, LRRC8C, APIP, ASCC2, RCC2, CBFA2T2, PCF11, ST6GALNAC6, ATP1B1, ZNF525, ARHGAP6, SGMS2, ECHDC1, MBD1, GPA33, KDM2A, TIRAP, EVI5, ATL3, MED25, HDDC2, DCP1B, BARD1, BLOC1S3, LYRM7, AMIGO2, CAMTA2, THAP9, VPS45, MAP4, C1QB, FUT8, GLCCI1, ALDH3A2, PREP, PGD, PMS2, KLHL29, GOLGA4, MIS18BP1, NKIRAS1, DENND11, PDLIM2, NCLN, ZDHHC4, ACSF2, HFE, THEM6, VAMP3, VPS4A, AGL, NFIC, HBEGF, BRAT1, SLC12A7, SLC35A3, RGS19, AGAP2, PAFAH1B2, PWWP2B, SHTN1, HERC4, DENND5A, PAFAH2, MPZL3, CHDH, KCTD18, ZNF544, RNF217, PARP10, ELF2, TSC1, CENPN, NECAP2, JHY, RHOT1, NLRC4, DROSHA, ERCC5, FAM149B1, FAM20B, PLK1, DHX57, BAHD1, DFFB, SH3BP5L, MIEF2, HSD17B11, NIPAL3, GAK, PDCD4, LEPROT, SP140L, MVK, ZNF382, DPYSL2, MPZL2, PPARG, WRNIP1, APEX2, ZNF30, EFCAB13, CAPN15, HYCC2, TADA3, TUT4, QRICH1, SYNGR2, PANK2, ATP10A, MTHFD1, ZNF233, KIAA1191, FBXO38, ATIC, LAS1L, FBXO25, ZDHHC24, MEF2A, BLVRA, CAT, PUS10, ST6GALNAC4, PPIC, TAB1, VASH1, ADD1, CDK5, NUFIP2, KIAA1614, MMD, DECR1, PDE1B, GYPC, SNX2, RSBN1L, SLCO2B1, GOLGA8R, RAP1GDS1, CRAMP1, PLA2G15, RMND1, RNF8, YTHDF2, GMPS, TMTC2, ERLIN1, C1QA, MYO1C, AP2A2, CSRP1, PLEC, DST, VWA7, ITPK1, DCAF5, SMARCAD1, PEX14, UNC5B, MON1A, NDRG3, RFX5, NSD2, ARL6IP1, NUDT6, SLX4, CEP290, NIT1, MAP2K7, SMARCD1, CROT, ATL1, GAS2L3, CCDC106, UBN2, PRIM1, TAF4, RAB11FIP2, C2CD2L, CABIN1, LGALS12, SENP5, RASA2, ZNF345, DISP2, ACER3, ZNF180, ALOX5, MFNG, HDAC6, RAB31, PKD1, JPH4, MBD3, CYSLTR1, OSBPL11, EIF2AK1, PRRG1, USP20, CCDC125, PPP2R5C, TMEM143, ARRB1, FBXO42, MCM3AP, MROH6, USP40, PARN, RDH14, ARHGEF28, SPICE1, PHTF2, ZNF225, MED18, IL12RB1, NRDE2, MRPL49, TMEM150B, SF3A3, RHOBTB2, BTK, COG1, RHBDD2, CSNK1D, CEP295, ZC3H13, PRIMPOL, ALOX5AP, VPS50, NOL4L, CBX8, UBE2V1, PTPDC1, MSANTD4, C2, MBIP, SYNC, ATAD2, SETDB1, YWHAQ, COX11, CC2D1A, PELP1, RASA1, FES, CLUH, KLF7, ABCA2, ZNF283, PDE4A, N4BP2L1, GIPC1, IRAK3, CIAO1, GPD1L, MCCC1, TYSND1, MTA2, NCOA5, JPT1, CPPED1, RMI1, PUS7L, ARMCX2, GLB1, KLHL7, AKAP1, PEX11A, EHMT1, MRE11, TRIM68, RFXAP, SIMC1, PXMP4, ARHGAP30, PIP5K1C, ATR, RXRA, NUP160, PEX1, PRRC2C, ADAM17, CORO2A, KRIT1, MCEMP1, INPP4A, SPINDOC, DENND1C, ZDHHC3, CASP10, GON4L, NCAPD2, RNF149, AVPI1, INTS3, GNL1, TFEC, ADAMTSL4, ZBTB7B, FAM89A, LDLRAD4, KCNE3, SLC4A2, BBS4, EXTL2, HIBADH, TCF3, RIC8B, FBXW4, MAPK9, ARFIP1, PGP, GALNT4, ROCK1, NOD1, RSU1, USP33, ABHD10, RSPH3, BTN3A1, PDCD7, MLYCD, CALCOCO2, NFRKB, OGT, GOPC, BCAR3, ARHGEF7, SCRIB, TNFSF12, GABPA, RFC1, PTPMT1, PAQR5, ECH1, ZNF879, TMX3, TMEM94, IMPDH1, SSH3, UNC13D, POGLUT3, DGKQ, ERCC3, DGLUCY, RCOR3, CTPS2, ABCB7, PCMT1, FAR1, GANC, CCDC88A, PRDM2, POLR3E, SH3TC1, SPATS2L, IL17RC, GOLGB1, SATB2, LZTS2, GLUL, IL17RE, SCP2, BPHL, PDK4, ASH2L, ARRDC4, ABHD15, LIMA1, B3GALT4, DNAAF4, PTPN6, SNX20, YARS2, SNX14, TXNIP, UHRF2, MAPKAPK5, CHST12, DLD, ARHGAP18, ITSN2, MSH6, LRRC27, EDC3, PTCD3, ZFP90, MOV10, ESRRA, PPP1CC, PICK1, WRN, NHSL3, KDM1A, CASP8, CHST14, POLRMT, SKIL, DSTYK, REXO1, LYPLA1, ZNF606, PANK4, VRK2, EFNB1, SIAE, AKAP9, TTC39B, POLL, ACADS, PYCR2, CTBP2, MYBBP1A, OPA3, TXNDC11, SPMIP4, CMPK1, PTPRO, EIF2B3, RNF114, STRIP1, ARMC8, PAN3, ZNF530, IWS1, AIDA, MOGS, ABHD18, NIPA1, CDK5RAP1, MON2, TRHDE, ACADSB, ATXN2, EPM2AIP1, ATXN3, BPNT1, CCDC51, TRIM21, UACA, PHIP, TBC1D15, KLHL18, PCARE, PCED1B, NUDT19, ALAD, ANO5, KCNA3, PBXIP1, EXOC1, PPP1R26, STK11, ZNF552, RPAP3, UBA7, CARD8, PHF12, ZBTB33, BLCAP, TBC1D31, PPP3CA, PDCL, MRPS27, KMT2B, MTHFSD, TAX1BP3, RXRB, CBR1, ZNF518A, LIN9, CRELD1, RING1, MMAB, MAPKBP1, TMCO4, C6orf62, ZNF823, FBXL5, TOPBP1, AFMID, ACP6, ZNF37A, ZKSCAN4, POMGNT1, ACTR1B, TUBE1, AOC2, SCIMP, SMC5, PTMS, PNPO, KMT5B, AP3D1, CDCP1, SOX12, MINK1, BCKDHB, PCNT, FRY, BTBD2, SELPLG, ZNF808, SLC4A11, ZBTB47, ALPK1, ANKMY2, UNG, GPATCH1, LRRCC1, CMTR2, PEX19, PPM1B, SLC12A4, ADORA1, ZNF585B, KLHL2, IRS2, TRIP6, YWHAB, ZNF181, AXL, CD151, TCHP, NEU3, PHKA2, TMC8, CNOT10, POR, NHLRC2, FEZ2, KCTD5, MED29, PIAS2, RANBP6, FHL1, MIF4GD, BRD7, NLK, DEDD, GOT2, DCP2, TBXAS1, PIAS1, APOL4, GPR153, POLD3, DDX42, NSUN3, TRIOBP, COMT, CHST3, SENP2, SUDS3, ZNF236, TMEM63A, CABP4, SLC25A46, CTBP1, MAGI3, ASB13, BTBD3, CS, SVIL, EXOC7, PNPLA6, ZNF708, KIF3A, MCM5, TBC1D10A, BRWD1, IRF2BP1, KATNB1, TXLNA, HACD4, EDC4, ENG, MTO1, TRIM38, EDEM2, MAU2, PLA2G6, CCDC71, OSBPL2, DHX29, DCAF8, ASXL1, BAZ2B, KATNIP, SARAF, SKI, SPINT2, RMDN2, ABHD8, URI1, RORA, ZNF91, AMOTL1, TCOF1, DBNDD2, CCND3, ZNF397, PCOLCE2, HECTD3, PLAAT3, DNM1L, OSBPL10, RGS3, MROH1, TRAFD1, BCL9, AP5M1, APOL1, TRPV2, SNX10, NUP42, NCAPD3, ACACB, REEP4, CD81, DEPDC5, CAP1, GORASP1, CLCC1, CCNT2, AGO3, TAB3, ST7, SMPD4, DOK2, DNAJB14, ZNF528, RAPGEF3, BRD3, EML4, CYP2U1, GOLM2, PRKAA1, POLR3H, HERPUD2, CEP63, RARA, HPS6, ACADM, AKAP5, RBM33, CCDC82, HMCES, ETFDH, EHMT2, PGM1, TFDP2, HADH, MAN1C1, TLE5, PYGB, GSE1, PACS2, YAE1, EXD2, DOK1, ENPP4, MLPH, KSR1, DNM2, ZMYM3, MAP4K5, PROS1, IGSF8, LRSAM1, FCGRT, GALT, PHLDA3, STIM2, PPP2R3A, LSAMP, VPS36, GCNT1, ANKRD52, SPINT1, DCUN1D4, SKP2, MOCOS, PLA2G12A, SNRNP40, VSIG4, ATRX, RIPK1, QNG1, SPI1, ZNF185, STK39, ANO10, RAD9B, KCTD10, RFC2, SACM1L, DNAJC18, TAF15, KTN1, CISH, RNF146, IDS, EHD4, SARS2, RANBP3, JAGN1, FFAR4, ZKSCAN1, RTN3, ZFP30, SLFN11, SMC6, ARL11, ROGDI, INCENP, MRTFB, PTAR1, ABRAXAS2, RNF44, ICMT, SEPHS1, TMBIM1, YTHDC2, STAC3, VSIG10, ZNF677, GRN, NHLRC3, RABL6, TNFSF13, VPS33A, PRKAB1, PARP3, SCART1, GLRX, LGALS3BP, BBS2, DENR, TRIM39, KLHDC10, ZNF280D, NISCH, TECPR1, SLC27A5, RAB12, ZNF468, CDC42BPB, ALKBH3, WDR55, HPGD, HADHB, COP1, FBXO6, AKT1, SOCS4, SCAP, RECQL, GIMAP1, RAB34, GIMAP2, PYGO2, ELAC2, CAMK2G, SAMD9L, UBE2G1, B3GNT7, CDK13, RAD54L2, ZMYM2, ZNF570, NUDT18, SPN, DDIAS, INF2, DOP1A, MFN1, IL1RAP, NR2F6, GGA2, HDAC1, ZMYND15, NCBP2, SCO1, TCF7L2, LZTFL1, MBD4, HEATR5B, ATF6B, CNTRL, CEP76, RIPOR1, FAM131A, U2SURP, SLC71A2, TTL, HDAC2, HECA, OBSCN, AK9, NDC1, GIT1, TRMT2B, KAZALD1, PRKACA, MYSM1, GIMAP4, ANAPC7, HACE1, LPIN1, CPSF3, ABHD5, DDO, SLC38A10, SZT2, USP45, VIPAS39, RBBP6, PCCA, BRCA2, SMIM15, MAP4K2, RNF168, ZBTB37, QPRT, MYO6, TBC1D10C, RTN1, VASP, HACL1, PPP1R21, CDAN1, IRF9, RESF1, FLOT2, TANGO2, FDFT1, ZDHHC8, TMX4, ABCA7, ZBTB1, TIPE2, IQSEC2, TRAPPC12, CASP8AP2, ORMDL3, NCKIPSD, GNE, ARPC4-TTLL3, TBC1D4, DDX19A, ZNF780A, FOXP1, SASH3, TIGD1, SEMA4F, TTBK2, SNTB2, ZNF800
Column: 41598_2021_87720_MOESM2_ESM.xlsx-Table_S5-Unnamed_3
Caption: to bulk-RNA sequencing. The demographic data of the study participants are summarized in Table **S1**  Supplementary Information 2

Genes (691): TMEM86B, TP53I13, CLK4, CDT1, BUB1, ANAPC4, VPS9D1, PILRB, PDCD6, SIRT7, STK25, SAFB2, CTDSP1, ACIN1, PDLIM1, ZNF276, ING5, C15orf62, RBM5, MYPOP, ARIH2, RELL2, ZRANB2, PABPC1L, GGT7, PRPF3, NADSYN1, HDGFL3, NCBP3, RBM39, SPC24, LTO1, TAF6L, ZNF780B, SPPL2B, CYB5R3, KLHL17, ARHGAP4, ABHD11, WRAP73, SKA3, MELK, MKNK1, RBM25, MTERF2, NCF4, TOP2A, PNPLA7, RWDD3, E2F8, NARF, CLDN7, SLC19A1, ZNF367, IKBKG, MIB2, GLI4, MTRF1, ASF1B, FAM193B, MATCAP1, PIGL, GSAP, THBD, MRI1, KIF2C, NSRP1, LRRC45, PIGG, GPS2, ANO8, MAN2C1, CALCOCO1, ABCB8, RASSF1, NCAPH2, ATG16L2, NAA80, CCDC88B, WDR90, TIAL1, ARHGAP33, CCDC18, TTLL3, GTPBP3, NRBP2, WIZ, ITIH4, RGL3, ZNF862, FHIP2B, TNK2, RELCH, SHCBP1, CCHCR1, KMT5C, TAF1C, CATSPER2, CEACAM19, ZNF248, LENG8, ADCK5, CDC25B, LY6G5B, USPL1, TRIM45, IRF3, HMMR, NR2C1, TNFAIP2, HNRNPH1, C1orf35, CARS2, KIF14, TMEM74B, N4BP2L2, KIF15, CLK1, ANKZF1, MRPS5, TPM2, ZGRF1, LZTR1, MS4A4E, TRIM3, PCMTD2, CCNL2, SECISBP2, DDX55, SNRNP70, AURKB, SLTM, SPIRE2, ZBTB48, OXLD1, STXBP2, CENATAC, PKMYT1, PELI3, CCS, ZSWIM7, DZIP1L, STIMATE-MUSTN1, ALG13, KANTR, OSGEP, SUPT7L, ELMOD3, EFHC1, MRPL41, RNPC3, ZNF814, NASP, HP1BP3, RSRP1, SGO1, DUT, C3orf62, CDC20, ZNF234, KIF4A, STPG1, MBD6, PCED1A, TARBP1, KIF20A, ARHGAP27, SS18L1, TRIM52, CDKN2C, AKAP8L, EXOSC9, PRPF38B, NCAPG, ZNF326, PPIG, TSEN54, SFSWAP, NAPB, CSNK1E, DGAT1, ZNF431, SPIN3, MSL1, HEMK1, NEIL1, E4F1, RSKR, CCDC191, RIN1, CENPF, KRABD3, H2AZ2, ZNF337, RRM2, BUB1B, NSMCE4A, IRAK4, MOB3C, PRP4K, AP1G2, NAA40, CKAP2L, MUS81, WBP1, TBC1D12, ANLN, MED15, MDM4, TCERG1, UVSSA, AGER, CDCA5, WSB1, PRR11, L3MBTL1, C19orf25, CRYGS, CIITA, ACAD8, DENND4B, GIGYF1, TMEM273, DNAH1, ZSCAN30, PPP1R16A, ZNF83, SCRN2, WASHC1, NBPF15, CCDC66, PRDM15, TTC14, ZWINT, ARHGEF39, SENP3, ASGR1, MAD2L1, ATRIP, FAM156B, AKAP17A, FAM156A, C1orf174, SH2B1, CCNF, PCSK7, ERMARD, NBPF12, THEMIS2, BRICD5, ZNF789, SFXN5, TROAP, CRYZL1, CDCA3, ECHDC2, THOC2, QTGAL, PHF10, EML3, LUC7L, RBM6, GEMIN8, CDK10, PTOV1, TACC3, MCM7, HEXIM1, ZNF76, STMN1, STK36, PRKRIP1, PLD2, FBXO9, GTSE1, ZNF169, COQ10A, ILF3, UBE2G2, PNPLA2, NAPRT, BRD8, ZNF671, EXOC3, ANKRD13D, TYK2, ANKRD36B, CSAD, ZBED11, TXNRD2, CCNL1, ORMDL1, ZNF692, GATD1, METTL3, BCLAF3, ERICH1, TRMT2A, MLKL, DMAP1, GSDMD, MARCO, MZF1, CELF1, TYMS, HCFC1R1, TRABD, ZNF577, TRA2A, MYBL2, THOC1, MPHOSPH8, SUGP2, CUL9, MST1, REV1, SRRT, LSM8, TMUB2, PAXBP1, SH3BP2, ARFGAP1, NEMF, LRCH4, GOLGA8A, CCNA2, MRFAP1L1, SLC12A9, ELP6, DLG4, ZNF300, ADISSP, MSANTD2, ABCD4, SHLD1, ARHGAP9, DPH7, PPP6R2, ZBTB40, MXD3, TMEM102, DDX17, ZNF75D, TELO2, ZMYM6, LUC7L3, TPPP, SEC31B, CHKB, FOLR3, DAZAP1, MXD4, LMF2, ANKRD36, CELF6, NEURL4, SGSM2, SRSF5, SRRM2, YWHAH, SNRPD3, GBA2, ZFYVE21, PPBP, LPAR2, KIF11, CCAR1, PUS1, POLE, COX19, ZNF84, MYO15B, PPFIBP2, GOLGA8N, ZNF444, PHYKPL, TSSK4, ARRDC1, PCGF3, KRI1, CEP55, CCNB1, PMS1, S100PBP, FANCI, ZNF558, ANAPC5, CHTF18, TEPSIN, SRSF11, RNF135, FBXO41, TSLIG3C, ME3, NPHP3, ATG4B, IKBKB, CD7, NUSAP1, GOLGA8B, TLDC2, C1orf159, ACADVL, NUP85, CCDC14, MAST4, AIFM3, ASPM, CLASRP, CES4A, FAM111A, LMNTD2, RHOT2, TCIRG1, CCDC24, KIF18B, PARP15, SPTBN5, RECQL5, TAF8, KHDC4, EME2, FAM219B, DNAJC17, PPHLN1, NXF1, ZNF335, CEP131, IL11RA, STX10, E2F1, SLC11A1, ZNF514, PPP2R5B, PROCA1, CAPN3, RUSC1, DDX11, SPG7, KIFC2, MIIP, INPPL1, TIMCC, SKIC2, DDX5, DNASE1, KAT2A, ABCC3, SLC26A6, HJURP, ZFYVE27, TMEM234, KIFC1, PPIL2, COG4, CFAP298, BTN2A2, D2HGDH, ZNF655, GLYCTK, SELENOO, ANKRD12, PPP2R3B, CD52, PARVG, FCHSD1, STMN3, TRIM41, CDK5RAP3, MKI67, LYSMD4, FGD2, ANKRD10, BTAF1, TTC7A, ENKD1, TMEM168, UBAP1L, NPRL2, AMY2B, TPX2, ARGLU1, SH3GLB2, GPCPD1, USP35, LTBP4, FNBP4, FYRD1, TMEM106C, ANAPC2, CREBZF, CLSPN, UHRF1, ZNF785, NLRP1, SLC25A16, FBXL6, RABEP2, FLYWCH1, RECQL4, MC1R, FKBP11, YJU2B, RTF1, GTPBP2, CLN3, KIN, BIRC5, RCCD1, QTRT1, HYPK, TJAP1, EHBP1L1, SNRNP48, DGCR8, HYI, AAAS, ZNF7, CYBC1, ZNF354B, BRD9, FBXL19, ANKRD36C, CAPRIN2, TTC31, INO80B, HEXD, MYL5, FAM111B, TRPT1, PPP1R3E, AURKA, TRMT1, MXRA8, DBR1, PPP1R12C, USF1, SIN3B, UCKL1, ACAD11, ULK1, ACAP3, GOLGA1, DMTF1, ANKRD11, CEP152, DNHD1, GPR161, CLBA1, CENPE, FASTK, GTF3C5, PABIR2, PRC1, CDK1, SLC25A14, INO80E, FAM229A, SMC4, KCNK6, SLC75A1, PIGQ, RGL2, POLQ, KLHDC4, ZNF548, TCF19, SLC25A28, KAT8, TRAPPC14, STX16, POLG2, GRIPAP1, CLEC7A, AMPD2, AKAP8, HDAC10, UBXN11, TK1, CCDC57, ANKS3, ZFC3H1, SLC25A45, MYO19, ZNF195, MYO7B, ZXDC, CDC37, CCDC9B, FCRL2, ZMAT1, IP6K2, APBB3, UNC119, PDLIM7, TIA1, GPBAR1, AP4B1, PAN2, ALKBH6, TMC6, MAP1LC3C, A4GNT, ENTPD6, ADAT2, DHPS, ENGASE, SMTN, ZFTRAF1, PCLAF, RPS6KL1, PNN, CIT, RCN3, NKTR, MCM4, IFFO1, PASK, NDUFAF7, PTPN18, PHKG2, SANBR, GATAD1, ZFYVE19, GABPB2, SDR39U1, CDCA2, NOL12, MPST, MTFR2, FOXM1, TPGS1, NUP107, PLCB3, RASSF7, CENPT, ANKRD39, RASGRP2, ZNF506, TTC13, COQ8B, BMP1, ARHGEF1, SGSM3, EZH1, ZNF783, TRMT61B, METTL17, SF3B1, CXXC1, KNL1, HSPBAP1, CENPV, DEPDC1, PABPN1, BIN3, ATF7-NPFF, TMEM259, SREK1, RAB24, ZNF580, NFATC2IP, TRMT13, PNISR, FCRL1, DDX39B, ZNF700, BORCS8, LCAT, SRSF4, FANCD2, SFI1, SH3BP4, ADGRL1, FBRSL1, NAT9, KLF8, TSEN2, TUBGCP6, NPEPL1, TRMU, NEIL3, CEP164, SMYD2, PGBD2, TTF1, CDK11A, ZNF133, MSL3, SPSB3, MAPK8IP3
Column: 41598_2021_87720_MOESM2_ESM.xlsx-Table_S5-Unnamed_4
Caption: to bulk-RNA sequencing. The demographic data of the study participants are summarized in Table **S1**  Supplementary Information 2

Genes (312): EGLN3, GLA, SNN, SLC2A1, APOBEC3A, MMP8, MREG, LPCAT1, CALR, SGPP2, PPIF, S100A12, MERTK, GSDME, TNFSF9, HS3ST2, NT5DC2, RAB20, GJB2, PLA2G7, FAM20A, CBFA2T3, CCL2, RNF145, KCP, ADORA2A, GRAMD1A, QPCT, FSCN1, ZNF385A, AKT1S1, DNAJB1, RILPL2, ACP2, TBL2, PTPN7, SNAI1, AGAP3, SLC39A8, PSAP, MTSS1, BASP1, HAAO, LILRB2, FOSB, HM13, MATK, GRPEL1, ANKRD37, ARNT2, C1S, PARVB, ZFP36, MELTF, CARD19, GALM, ACP3, LYSET, EMB, IL1B, OSM, NINJ1, CYB561A3, IRAK2, ADGRE2, GNG2, IL18BP, DIRAS1, SLAMF7, SLAMF1, HOMER3, CHST15, WTAP, CXCL2, STRIP2, LRP12, BATF, AK4, ENO2, CD300LB, PPP1R15A, ZNF703, NCS1, GAPDH, MSC, CSTB, TMEM138, LIMD2, EIF4A3, ATP8B2, NFKB2, TM4SF19, IL6R, CHST2, ASAP2, CCL3L3, NADK, B4GALT5, AP1S2, GPR84, TOM1, AMPD3, PXN, GPR183, NRIP3, DDX41, HS3ST1, RGS1, UBTD1, CCL3, SPINK1, PKM, G0S2, HIF1A, TNFRSF8, HGF, AMDHD1, TFEB, TPCN1, UBC, GPR132, DUSP1, LEP, RELB, PEDS1, METRNL, TPD52L2, HTRA4, JAK3, PIM3, TIMP1, IDO1, KLHL5, ADAM8, SOCS3, KANK1, HAMP, P4HB, MMP2, LAMP3, ITGB3, PRXL2B, MMP14, SGTB, LY9, BCKDK, CALM3, SLC29A3, EHD1, HSPA1A, TCF4, SPTBN1, IL10, TUBA1C, SERPINH1, DYSF, NR4A3, BCL2L1, SELL, TDRD6, CORO1A, MBOAT2, SPP1, PRKAG2, PMAIP1, PTGIR, SOD2, PRDM1, ETV5, ISG20, GBA1, PDIA3, TNFRSF1B, CCL3L1, TRAF1, SGK1, FXYD6, GADD45B, PDGFA, MPP1, A2M, MFSD2A, ECE1, LILRB4, NLRP3, USF2, TPI1, ENO1, ICAM1, ANXA4, PLXNC1, PDPN, KLF6, CD180, RAB3D, TUBB3, ST8SIA4, CD48, ADAP2, FCGR2B, MMP9, OAZ2, FPR3, CCR7, NIPAL4, TRPM2, SLCO4A1, SLC2A5, BMAL2, SDS, CXCR4, NUP62, MAP2K3, ZC3H12C, IL1RN, NFKBIE, SH3RF3, SPHK1, B3GNT8, RAB42, KCNN4, BIRC3, PMFBP1, ATF3, TTYH2, LAMB3, CTSL, RASSF2, CCR5, ST18, LHFPL6, LAMP1, CCL4, PMM2, OLFML2B, WHRN, ANTXR2, HRH2, SDSL, PTGER2, SEMA4A, DNPH1, PLAUR, CD68, CCL4L1, TNFAIP6, GPAT4, PEA15, SSTR2, SHMT2, TNFSF14, HMGA1, GPR27, DUSP2, PALM2AKAP2, H3-3B, EPOP, RGL1, CTSB, LILRA5, SLC6A8, RALA, CYBRD1, PLK3, CTSD, GEM, IL4I1, CDK4, NECTIN2, ADAMDEC1, NFKBIA, CAPG, SMS, LGMN, MBOAT7, UCK2, SLC2A3, MAFB, RGS16, TNFAIP3, ADAM28, SQSTM1, EMP1, GLMP, SERPINB9, ARAP3, CEMIP, SLC36A1, ADM, PTGS2, MGAT1, CELSR1, BCL3, PRKCB, PFKFB3, ATF5, MARCKS, RAB3IL1, TNIP3, HERPUD1, SCIN, SMIM3, JUNB, CHI3L1, RNF130, CXCL8, SLC7A5, EMD, PLEKHG2, EEPD1, SULF2, GASK1B
Column: 41598_2021_87720_MOESM2_ESM.xlsx-Table_S5-Unnamed_5
Caption: to bulk-RNA sequencing. The demographic data of the study participants are summarized in Table **S1**  Supplementary Information 2

Genes (199): RAB7A, RUFY1, BLOC1S6, ATP6V0D1, TOLLIP, NMD3, YIPF5, PSMC2, CYRIB, P2RX4, RAB5C, RPN1, TANK, INSIG2, LTAP1, MRFAP1, IDH2, PLOD3, SCYL1, GHITM, DAZAP2, CHMP3, BCAP31, HSPA8, RTF2, ZMAT2, SLC10A3, ABI1, SLC61A1, EIF3D, YKT6, RHOQ, GALNT1, PSMC4, SNAP23, SHKBP1, ABCF1, MAPRE2, SDF4, MRPL37, ISG20L2, TMEM50A, DDX21, DHX30, PCBP1, HAVCR2, ETF1, ARF1, CSNK1A1, CASP3, NKIRAS2, NDFIP1, VIM, KDSR, DNAJB11, RAB35, PLIN3, EI24, SLC27A4, SNX12, SPCS2, XRCC6, PPP1R18, ARF4, NONO, SLC25A32, TMED2, HSD3B7, PGAM1, C5AR1, GTF2F1, CLN6, GSK3A, CCDC43, SUPT5H, FAM3C, SRP72, ATXN10, NRBP1, GOT1, SGTA, MAPRE1, RNF139, DDX23, MAGT1, DDX10, XBP1, WSB2, HNRNPA0, TRAM1, GOLPH3, RAD23A, POLDIP2, MFSD1, PITPNA, RAB10, SPRYD3, GUCD1, RNF13, GNAI3, PPIL4, TBC1D22A, GNPTG, ATP6V0C, EFTUD2, PGAP6, NFYC, CTDP1, PA2G4, NOL7, ALDH3B1, CNP, MRPL44, ATP6AP1, RAB2A, SNW1, CMTM6, LRRC47, IL10RB, RRAGC, YWHAZ, MAP2K2, VAMP7, TCP1, JOSD1, CHTF8, SLC52A2, GRB2, YIPF3, ARL8B, MRPL3, PPP1R11, SCAMP3, DARS1, TMEM87A, SF3B4, CCT7, UQCRC2, EIF2S1, TDP2, MUL1, CCT2, DDRGK1, IK, SEC23B, PCIF1, WIPI2, CNDP2, PTTG1IP, UBE2Z, CLPTM1L, CHCHD3, MPDU1, ALDOA, PTGES3, SLC35A2, ALG3, CCT6A, G6PC3, ADCK2, RTCB, UBXN6, ST3GAL1, PRPF6, UBE2Q1, FTSJ3, TMEM214, SZRD1, RAB1A, COPZ1, MAPK1IP1L, SNAP29, CCT4, SSR3, HDGF, AHSA1, PCBP2, MLH1, TAF6, SF3B2, NAA50, POLDIP3, BZW1, VEZT, NFE2L2, DNTTIP2, KDELR2, CYB5R4, ABHD12, PSMF1, ARF6, RIT1, AATF, TPM4, HNRNPC, PPP2CB, ACAA2, GPKOW, UBAC2
Column: 41598_2021_87720_MOESM2_ESM.xlsx-Table_S5-Unnamed_6
Caption: to bulk-RNA sequencing. The demographic data of the study participants are summarized in Table **S1**  Supplementary Information 2

Paper: PMC8050093 (part 2 of 3)
